Paper: PMC8699517
Gene lists read by software from the paper's tables and supplementary files (Rummagene). Names were converted to human gene symbols, whatever the organism studied; row order is not kept.

Column: brainsci-11-01616.nxml--Gene_Reference_Transcript
Caption: reflexes and no sensory disturbances. However, neurophysiological study revealed a predominantly motor axonal neuropathy (**Table 4**)  Neurophysiological studies of 12/17 subjectsBSCL2Axonal/MORC2HINT1LITAFGARS1GDAP1
Genes (6): BSCL2 GARS1 GDAP1 HINT1 LITAF MORC2
